Source: Rummagene, which extracts columns of genes from supplementary tables. Genes are given as human symbols even where the study used another organism, and not in the table's order.

Genes (76): ADAMTS4, ADAMTS5, ADAMTSL3, ADORA2A, ANGPTL7, APOE, AQP4, BCO2, BMP2, BMP4, CABP5, CAMP, CCN1, CDC42, CHAT, CHRNA7, CILP, COL12A1, COL6A6, CYP26B1, DCN, DRD2, EGF, EGR1, EPHA1, FAM180A, FGFR1, FMOD, GFRA1, GRM5, HIF1A, IGF2, IGF2R, IL1B, INSR, LTBP1, LTF, MEST, MMP14, MXRA5, NOS1, NRG1, NTS, NYX, OGN, OPN1LW, P2RY1, PENK, PER2, PI15, PRELP, PTX3, RASGRF1, RLBP1, RPE65, RXRB, S100A12, SCUBE3, SERPINH1, SOSTDC1, SST, TAC1, TGFB2, TGFB3, TGFBI, THBS1, THBS2, TIMP2, TIMP3, TNC, TNMD, VDR, VIP, VIPR1, VIPR2, ZNF185
Column: v1.xml-Table_1-Gene_symbol; v1.xml-Table_2-Unnamed_0

Genes (20): BMP2, BMP4, CCN1, CILP, CYP26B1, FAM180A, MEST, NRG1, OGN, P2RY1, PENK, PI15, PTX3, RPE65, SCUBE3, SOSTDC1, TGFBI, THBS1, TIMP3, ZNF185
Column: v1.xml-Table_3-GO_LIM-2

Genes (21): ADAMTS5, ADAMTSL3, ANGPTL7, BCO2, BMP4, CILP, COL12A1, COL6A6, CYP26B1, EPHA1, HIF1A, IGF2, MEST, NRG1, P2RY1, PENK, PI15, PTX3, RLBP1, TGFBI, THBS1
Column: v1.xml-Table_3-STAY_LIM-11

Genes (17): ADAMTSL3, CHAT, FAM180A, FGFR1, IGF2, MEST, MXRA5, NRG1, NYX, PI15, RLBP1, SCUBE3, SOSTDC1, TGFB2, TGFB3, TNC, ZNF185
Column: v1.xml-Table_3-STOP_REC-2

Genes (5): ADAMTSL3, BCO2, COL6A6, EPHA1, IGF2
Column: v1.xml-Table_3-Unnamed_4

Paper: PMC4155741
